Paper: PMC7205385
Gene lists read by software from the paper's tables and supplementary files (Rummagene). Names were converted to human gene symbols, whatever the organism studied; row order is not kept.

Column: jf9b07706.nxml--no
Caption: feed, the matrix validation can be conducted in groups for the specific feed type (**Table 3**)  Overview of Animal Feed Groups for Validation Purposes of Multimethods8F1F2F3F4aF4bF5F6F7F8F9F10
Genes (8): ATP5PF F10 F2 F3 F5 F7 F8 F9
